Source: Rummagene, which extracts columns of genes from supplementary tables. Genes are given as human symbols even where the study used another organism, and not in the table's order.

Genes (20): CHMP1B CHMP2A CHMP2B CHMP4B CHMP5 CHMP6 HGS IST1 MVB12A MVB12B TSG101 VPS25 VPS28 VPS36 VPS37B VPS37C VPS37D VPS4A VPS4B VTA1
Column: PRCA-13-na.nxml--Unnamed_2
Caption: Gene ontology classification (http://www.pantherdb.org/; large‐scale gene function analysis with the PANTHER classification system; Table **1**)  List of proteins identified in HFDa Urea belonging to ESCRT machinery (A) and tetraspanin family (B)Gene nameHGSTSG101VPS28VPS37BVPS37CVPS37DMVB12AMVB12BVPS25VPS36CHMP2ACHMP2BCHMP6CHMP4BCHMP5CHMP1BIST1VPS4AVPS4BVTA1

Genes (10): ACTN4 DYNC1H1 KIF3A KIF5B KIFAP3 MLPH MYO1C PRKCZ RAB1A WASL
Column: PRCA-13-na-s001.docx-3-Gene_name
Caption: Supporting Informations  Click here for additional data file

Paper: PMC6900072
